Paper: PMC12858702
Gene lists read by software from the paper's tables and supplementary files (Rummagene). Names were converted to human gene symbols, whatever the organism studied; row order is not kept.

Column: 18_2025_6039_MOESM2_ESM.xlsx-Supplementary_Table_S2A-Genes
Genes (511): ABCA12, ABCC5, ABHD11, ABI2, ACP3, ACTN1, ADM, AIFM2, AK1, AKAP6, AKR1E2, ANLN, ANXA8, ANXA8L1, APOBEC3B, APP, ARHGAP32, ARHGAP8, ARHGEF16, ARHGEF19, ARL13B, ARSJ, ARTN, ASF1B, ASPM, ATAD3A, ATP1B1, B4GALT2, BAIAP2L1, BIRC5, BPNT2, BRME1, BTBD3, C1orf226, C1orf53, C21orf58, C3orf52, C4orf36, C5orf22, C6orf132, CACNB3, CAD, CALML3, CAP2, CAPNS2, CASKIN2, CAV2, CAVIN1, CC2D1A, CCL28, CCN1, CCNB1, CCNB2, CD151, CD9, CDC20, CDC25A, CDC42BPB, CDC42EP5, CDCA8, CDH24, CDH3, CDK1, CDK2AP1, CDKN2B, CDS1, CEBPD, CENPH, CENPK, CEP152, CEP72, CEP78, CFAP20DC, CGN, CHAC2, CHAF1B, CHMP4C, CIDEA, CIT, CKAP2L, CKS2, CLDN12, CLDN4, CLSPN, CNKSR1, COL21A1, COL4A5, CPNE3, CPNE8, CRYBG2, CTF1, CUX1, CXADR, CYC1, CYFIP1, DCBLD2, DDAH1, DDX46, DEPDC1, DHCR7, DLGAP5, DNAJA4, DPY19L4, DSC2, DSCC1, DSG2, DSG3, DSP, DST, DUOX1, DUOXA1, DUS1L, DVL3, E2F1, E2F6, E2F7, ECT2, EFNA5, EGFR, EHHADH, EIF2B2, EIF3G, ELF3, ENAH, ENO3, EPAS1, EPB41L1, EPCAM, EPHA4, EPHB4, EPN3, EPS8L1, EPS8L2, ERBB3, ERCC2, ERI1, ESRP1, ESRP2, ESRRG, ETV4, EVI5L, EVPL, EXD2, EXO1, EZH2, FADS2, FAF1, FAM169A, FANCI, FANCM, FBXO27, FERMT1, FGFBP1, FGFR2, FHIP1A, FIGNL1, FIRRM, FKBP15, FKBP9, FLRT2, FNBP1L, FOXA1, FOXD1, FOXD2, FOXE1, FOXM1, FOXQ1, FST, FUT1, FXYD3, FZD6, GALNT11, GAS2L3, GBP6, GINS1, GINS4, GJB3, GJB5, GLCE, GLRX5, GMPS, GNAI1, GPC1, GPR161, GPRC5A, GPX2, GRHL2, GSK3A, GTF2H2C, GTF2IRD1, H1-0, HDHD3, HELLS, HES4, HM13, HMG20B, HMGN1, HOMER1, HOMER3, HOOK2, HOXA3, HOXA4, HOXC5, HOXC6, HR, HRAS, HROB, HS3ST1, HSPA4L, ICMT, ID1, IFT81, IGF1R, IGF2BP2, IL12RB2, IL1A, IL20RA, IL31RA, IMPACT, IQCK, IRX3, ITGB3BP, ITGB4, ITGB8, JAG1, KCTD1, KDM1A, KIAA1958, KIF14, KIF18B, KIF1B, KIF20A, KIF23, KLF4, KLHL13, KLHL2, KRT19, LAD1, LAMA3, LAMA5, LAMB3, LAMC1, LAMC2, LAPTM4B, LIPH, LMLN, LPCAT2, LRP6, LRRC1, LRRC14, LTBR, LY6K, LYPD6B, LYSMD4, MAL2, MAP3K6, MAP7, MARVELD2, MATCAP2, MBIP, MCC, MCM2, MELK, MELTF, MEST, MET, MFGE8, MID1, MIPOL1, MKI67, MKRN3, MMGT1, MNAT1, MND1, MPST, MPZL2, MRPS2, MRS2, MST1R, MTAP, MTBP, MTPAP, MYH14, MYO10, MYO3B, MYO6, MYORG, NCAPG2, NECTIN2, NEDD4, NEDD4L, NEK11, NETO2, NFS1, NINL, NME1, NPC2, NPEPPS, NPTN, NR2F2, NR2F6, NRSN2, NRXN3, NSDHL, NSL1, OCLN, OPN3, OSBPL1A, OSR2, OVOL2, PACSIN3, PAK6, PALLD, PAQR4, PBK, PCGF2, PCLAF, PCSK5, PDLIM7, PDP2, PER3, PERP, PEX14, PFKL, PHF5A, PHLDA3, PITX1, PKMYT1, PKP1, PKP3, PLEKHG4, PLEKHG6, PLK2, PLK4, PLOD2, PLS1, PLS3, POLE, POLQ, POLR3F, POMT2, POP1, PPA1, PPFIA3, PPP2R3A, PRDM15, PRKAR1B, PRSS8, PRTFDC1, PSD3, PSMD11, PSMD2, PTGFRN, PTMS, PTPN14, PTPRF, PTPRK, PUS7, PYGL, RAB23, RAD51AP1, RAD54B, RAD54L, RASA2, RASAL2, RDH10, RGS20, RHBDL2, RHOBTB1, RHOU, RIBC2, RIMKLB, RND3, RNF8, RPP25, RPS21, RRM2, RTKN, RTKN2, S1PR5, SACK1B, SACK1H, SASH1, SASS6, SATB2, SDC1, SDC4, SERBP1, SERINC2, SERPIND1, SERTAD4, SFN, SGMS2, SGO2, SH2D4A, SH3BP4, SH3RF2, SH3YL1, SHB, SIX4, SKP2, SLC25A21, SLC25A29, SLC25A36, SLC31A2, SLC33A2, SLC39A4, SLCO3A1, SLK, SLMAP, SMAD6, SMAGP, SMC1B, SMPD4, SMYD2, SNAI2, SNX24, SNX9, SOCS6, SPATA12, SPC24, SPDYA, SPHK1, SPINT2, SPMIP3, SPRED2, SPRY2, SRP68, SRXN1, ST3GAL4, ST6GALNAC1, ST6GALNAC2, STEAP1, STK25, STOX2, SUCLA2, SUV39H2, SYCP2, TACSTD2, TAF1C, TAF5L, TASP1, TAX1BP3, TBX3, TCEAL9, TCF19, TFAP2C, TFDP2, TGFA, TGFB1I1, THRB, THUMPD2, TIMM22, TIMM8A, TJP1, TK1, TLCD1, TM4SF1, TMC4, TMCO1, TMEM44, TMEM51, TMPRSS4, TNFRSF21, TOP3A, TPBG, TPD52L1, TPST1, TPX2, TRIM45, TRIP13, TRPM4, TRPV4, TRUB2, TSKU, TST, TUBB3, TUBGCP4, TUSC1, TYMS, UACA, UBAC1, UBE2C, UBE2F, UGT1A6, UPK1B, UQCR10, VPS53, WASF1, WASHC4, WDR5, WWC2, XRCC3, YY1, ZBTB8A, ZFHX3, ZNF232, ZNF282, ZNF292, ZNF337, ZNF354A, ZNF354B, ZNF451, ZNF496, ZNF503, ZNF517, ZNF703, ZNF774, ZNF879, ZWINT, ZYG11A

Column: 18_2025_6039_MOESM2_ESM.xlsx-Supplementary_Table_S2B-Gene_Symbol
Genes (1105): A1BG, ABL2, ACKR3, ACOT7, ACOT9, ACP5, ACTL6A, ACTN1, ACVR1, ADA, ADAM12, ADAM19, ADAM23, ADAM8, ADAMDEC1, ADAMTS12, ADAMTS2, ADAMTS4, ADAR, ADM, ADTRP, AEBP1, AFAP1L1, AFAP1L2, AGRN, AGTRAP, AIM2, AJUBA, AKR1B1, ALG3, ALOXE3, AMIGO2, AMTN, ANGPT2, ANLN, ANO1, ANTXR2, ANXA5, APBA2, APBB2, APLN, APMAP, APOBEC3B, APOC1, APOC2, APOE, APOL1, APP, ARFGAP1, ARHGAP11A, ARHGAP4, ARHGEF39, ARPC1B, ARSI, ARSJ, ARTN, ASAP1, ASF1B, ASNS, ASPM, ASPN, ASPRV1, ATAD2, ATIC, ATP13A3, ATP1B3, ATP2C1, ATP6V1C1, AUNIP, AURKA, AURKB, B3GAT3, B3GNT4, B3GNT9, B4GALNT1, BAIAP2L2, BASP1, BCAM, BCAS4, BCL2A1, BCL2L12, BEX3, BGN, BICD1, BID, BIRC5, BLM, BLOC1S3, BMP1, BMP2, BNC1, BOP1, BPGM, BST2, BUB1, BUB1B, C11orf24, C12orf75, C1QB, C1QC, C1QTNF5, C1QTNF6, C1S, C2, C5AR1, C6orf141, CA2, CA9, CAD, CALD1, CALHM6, CALU, CARD10, CASK, CASP14, CAV1, CAV2, CAVIN3, CBLB, CBS, CBX2, CBX3, CCDC14, CCDC24, CCDC71L, CCDC88A, CCL11, CCL18, CCL20, CCL3, CCL5, CCM2, CCN4, CCNA2, CCNB1, CCNB2, CCNE1, CCNF, CCNL2, CD109, CD151, CD163, CD248, CD276, CD38, CD7, CD70, CDC20, CDC25B, CDC25C, CDC42EP3, CDC45, CDC6, CDCA2, CDCA3, CDCA4, CDCA5, CDCA8, CDH11, CDH24, CDH3, CDK1, CDK14, CDK18, CDK6, CDKN2A, CDKN3, CDR2L, CDSN, CDT1, CEACAM19, CELSR1, CEMIP2, CENPA, CENPF, CENPI, CENPL, CENPM, CENPN, CENPO, CENPW, CEP131, CEP55, CERCAM, CFAP251, CGAS, CHEK1, CHIT1, CHN1, CHPF, CHPF2, CHST11, CHST12, CHST15, CHST2, CHTF18, CIBAR1, CIP2A, CKAP2L, CKS1B, CKS2, CLEC11A, CLEC7A, CLIC4, CLMB, CLMP, CLPTM1L, CLSPN, CLSTN1, CLSTN3, CMPK2, CMSS1, CMTM3, CNGB1, CNPY3, CNPY4, COL10A1, COL11A1, COL12A1, COL13A1, COL16A1, COL17A1, COL18A1, COL1A1, COL1A2, COL22A1, COL27A1, COL3A1, COL4A1, COL4A2, COL4A5, COL4A6, COL5A1, COL5A2, COL5A3, COL6A1, COL6A2, COL6A3, COL7A1, COL8A1, COL9A2, COLGALT1, COPZ2, COTL1, CPSF1, CPXM1, CPZ, CREG2, CSAG3, CSF2, CSGALNACT2, CSPG4, CST1, CTHRC1, CTLA4, CTSC, CTSK, CTSL, CTSV, CTSZ, CXCL10, CXCL11, CXCL13, CXCL8, CXCL9, CYP27B1, CYP27C1, CYRIB, DCBLD1, DCBLD2, DDIT4, DDX11, DDX60, DDX60L, DENND1A, DENND5A, DEPDC1, DEPDC1B, DERL3, DHRS2, DHX58, DIPK1A, DKK1, DKK3, DLGAP5, DLX5, DNAH17, DNASE2, DNM1, DNMT1, DNMT3B, DPF1, DRAM1, DRC9, DSCC1, DSG2, DTL, DTX3, DTX3L, DUSP14, DUSP9, DZIP1, E2F1, E2F7, ECE1, ECE2, ECT2, EFNB1, EGFL6, EGLN3, EHD2, EIF2AK2, EIF5A2, ELF4, EME1, EMILIN1, EMILIN2, EMP3, EN1, ENAH, ENO2, EPB41L4B, EPCAM, EPHB2, EPSTI1, ERFE, ERVMER34-1, ESM1, ETS1, ETV7, EVA1A, EVA1B, EXO1, EXT1, F2R, F2RL2, FABP6, FADD, FADS1, FADS2, FADS3, FAM167B, FAM241B, FAM89A, FANCA, FANCI, FAP, FAT1, FBLIM1, FBN1, FBN2, FBXL6, FBXO2, FCER1G, FCGR2A, FCGR3A, FEN1, FERMT1, FEZ1, FGD6, FGF11, FHOD1, FJX1, FKBP10, FKBP9, FLNA, FLRT2, FMNL2, FMNL3, FN1, FNDC1, FNDC3B, FOLR3, FOSL1, FOXD1, FOXF2, FOXM1, FOXP3, FSCN1, FST, FSTL3, FTH1, FTL, FUCA2, FXYD5, FZD2, FZD6, GALNS, GALNT10, GALNT18, GALNT2, GALNT6, GAST, GBP1, GBP5, GDPD2, GFPT2, GGH, GGT5, GINS1, GINS2, GJA1, GJB4, GJC1, GLIPR1, GLIS2, GLS, GMNN, GMPS, GNA12, GNB5, GNLY, GOLGA7B, GOLGA8A, GOLIM4, GOLM1, GPNMB, GPR153, GPR161, GPR176, GPR39, GPR68, GPRIN1, GPX7, GPX8, GRAMD1A, GREM1, GRIN2D, GSDMB, GSDMD, GSDME, GTSE1, GUCY1A1, GUCY1B1, GZMB, H2AC19, H2AC8, H2AZ2, H2BC12, H2BC12L, H2BC5, H3C10, H4C11, H4C14, HAGHL, HAP1, HAS3, HAUS8, HAVCR2, HELZ2, HENMT1, HERC5, HEXA, HEYL, HFE, HIF1A, HJURP, HK3, HLA-A, HLA-B, HLA-C, HLA-F, HLTF, HMGA2, HMGB3, HMMR, HOMER3, HORMAD1, HOXA1, HOXA10, HOXA7, HOXB7, HOXC10, HOXC11, HOXC13, HOXC6, HOXC9, HOXD10, HOXD11, HOXD13, HOXD8, HOXD9, HPRT1, HPS3, HSD17B6, HSF4, HSP90B1, HSPG2, HTR7, HTRA1, HTRA3, ICAM1, ID3, IDO1, IER5L, IFI27, IFI30, IFI35, IFI44, IFI44L, IFI6, IFIH1, IFIT1, IFIT2, IFIT3, IFITM1, IGF2BP2, IGF2BP3, IGFBP3, IGFBP7, IGFL2, IKBIP, IL11, IL12RB2, IL1A, IL1B, IL24, IL2RA, IL32, IL36G, IL4I1, IL7R, IMPDH1, INF2, INHBA, IPO9, IQCJ-SCHIP1, IRF3, IRF7, IRF9, IRX4, ISG15, ISLR, ISYNA1, ITGA1, ITGA11, ITGA3, ITGA5, ITGA6, ITGAV, ITGAX, ITGB4, ITM2C, ITPR3, JAG1, KDELR3, KHDC1L, KIAA0930, KIF14, KIF18A, KIF18B, KIF20A, KIF23, KIF26B, KIF2C, KIF3C, KIF4A, KIFC1, KIFC3, KIRREL1, KLF7, KLHDC7B, KLHL5, KNSTRN, KNTC1, KPNA2, KREMEN2, KRT14, KRT16, KRT17, KRT6B, KRT75, KYNU, L3HYPDH, LAG3, LAMA1, LAMA3, LAMA4, LAMA5, LAMB1, LAMB3, LAMC1, LAMC2, LAMP3, LAMP5, LAPTM4B, LARGE2, LARP6, LAYN, LBH, LETM2, LGALS1, LGALS3BP, LHFPL2, LILRB4, LIMA1, LIMD2, LIMK1, LOX, LOXL1, LOXL2, LPCAT1, LRFN4, LRP12, LRP8, LRRC15, LRRC8C, LTB, LTBP1, LTBP2, LUM, LURAP1L, LY6E, LY6K, LYPD1, LYPD6B, MAD1L1, MAD2L1, MAD2L2, MAGED4, MAGED4B, MAN1B1, MAP4K2, MAPK12, MARCKSL1, MARVELD1, MCAM, MCM10, MCM2, MCM4, MCM5, MCM6, MCM7, MCTP1, MDFI, MDK, MED30, MEIS3, MELK, MELTF, MEST, MET, MFAP2, MFGE8, MFHAS1, MICAL2, MICB, MIIP, MINPP1, MISP, MKI67, MLF1, MMD, MME, MMP1, MMP10, MMP11, MMP12, MMP13, MMP14, MMP17, MMP19, MMP2, MMP28, MMP3, MMP7, MMP9, MND1, MORC2, MRGBP, MSANTD3, MSC, MSL3B, MSN, MT1F, MTBP, MTFR2, MTHFD1L, MTHFD2, MX1, MX2, MXRA8, MYBL2, MYH10, MYO10, MYO1B, MYO1G, MYO5A, NAT14, NAV1, NCAPD2, NCAPG, NCAPH, NCAPH2, NCBP2, NCF2, NDC80, NDE1, NDRG1, NEFL, NEK2, NEK6, NELL2, NEMP1, NETO2, NFE2L3, NICOL1, NID1, NID2, NKD2, NLGN2, NLRC5, NMB, NOX4, NPNT, NRBP2, NREP, NRG1, NRM, NRSN2, NT5E, NTM, NUDT1, NUF2, NUP85, NUSAP1, NXPE3, NXPH4, OAS2, OAS3, OASL, OCIAD2, ODC1, OIP5, OLFM2, OLFML2A, OLFML2B, ORC1, ORC6, OSR2, P2RX4, P3H1, P3H2, P3H3, P3H4, P4HA1, P4HA2, P4HA3, PABPC1L, PADI3, PAQR4, PARP12, PARP14, PARVB, PCED1B, PCLAF, PCOLCE, PCSK9, PDE7A, PDGFA, PDGFRB, PDIA5, PDLIM7, PDPN, PEDS1, PFDN2, PFN2, PGF, PGGHG, PHF19, PHLDB2, PIEZO1, PIF1, PIK3CD, PILRA, PILRB, PIM2, PIMREG, PKMYT1, PLA2G7, PLAC1, PLAU, PLAUR, PLBD2, PLCG1, PLEK2, PLEKHG2, PLEKHG4B, PLK1, PLK4, PLOD1, PLOD2, PLOD3, PLPP4, PLXNA1, PLXNA3, PLXNB3, PLXND1, PMEPA1, PML, PNCK, PNMA1, POGLUT2, POLA2, POLD1, POLE, POLR2H, POPDC3, POSTN, PPP1R14C, PPP1R18, PPP4R4, PPT1, PRC1, PRELID3A, PRIM2, PRKDC, PRNP, PROC, PROCR, PRR11, PRR5L, PRSS23, PRTFDC1, PSMB9, PSMC3IP, PSMD2, PSORS1C1, PSRC1, PSTPIP1, PTGFRN, PTHLH, PTK2, PTK7, PTPRK, PXDN, PXN, PYCR1, PYGL, QSOX2, RAB20, RAB29, RAB31, RAB32, RAB34, RAC2, RAD51, RAD51AP1, RAD54L, RAI14, RANBP1, RASGEF1A, RBP1, RCN3, RDH16, RECQL, RECQL4, RENBP, RFC4, RFLNB, RFTN1, RGS20, RGS3, RGS4, RHEBL1, RHOC, RIGI, RMI2, RNASEH2A, RNF213, ROR2, RPA3, RPL39L, RRAS2, RRM2, RSAD2, RSRC1, RTKN, RTN4R, RTP4, RTTN, RUNX3, RUVBL1, S100A7A, S1PR5, SAC3D1, SACK1A, SCARB1, SCD5, SCG5, SCPEP1, SCRN1, SDC2, SDC3, SDK1, SDK2, SDS, SEL1L3, SELENOM, SEMA3C, SEMA4F, SEMA7A, SERINC2, SERPINA1, SERPINE1, SERPINE2, SERPINH1, SEZ6L2, SFRP4, SFXN3, SH2D2A, SH2D5, SH3PXD2B, SHCBP1, SHFL, SHOX2, SIAH1, SKA1, SKA2, SKIL, SLAMF8, SLC11A1, SLC15A3, SLC16A1, SLC16A3, SLC17A9, SLC19A1, SLC1A4, SLC20A1, SLC26A6, SLC28A3, SLC2A1, SLC2A6, SLC38A5, SLC39A13, SLC39A14, SLC39A4, SLC3A2, SLC52A2, SLC6A8, SLC75A1, SLC7A5, SLC7A7, SLC7A8, SLCO1B3, SMC4, SMIM3, SMOX, SMS, SMTN, SMYD3, SNAI2, SNX10, SOAT1, SOCS1, SOX12, SP100, SP110, SPAG4, SPAG5, SPARC, SPATS2, SPC24, SPC25, SPHK1, SPINDOC, SPOCD1, SPON2, SPP1, SPRY4, SQLE, STARD4, STAT1, STAT2, STC2, STEAP1B, STIL, STK10, STK17A, STK3, STMN1, STON2, STRA6, STX1A, STX2, SUGCT, SULF1, SULF2, SYT7, TACC3, TAP1, TAP2, TBX18, TCF3, TCIRG1, TDO2, TEAD2, TEDC1, TEDC2, TENM2, TENM3, TFRC, TGFB1, TGFB1I1, TGFB3, TGFBI, THBS2, THEMIS2, THSD1, THY1, TIMELESS, TINAGL1, TIPE1, TK1, TM4SF19, TMC8, TMEM132A, TMEM138, TMEM158, TMEM184B, TMEM200B, TMEM204, TMEM229B, TMEM263, TMEM44, TMEM45A, TMEM92, TMSB10, TNC, TNFAIP3, TNFAIP6, TNFRSF10B, TNFRSF12A, TNFRSF18, TNFRSF25, TNFRSF4, TNFRSF6B, TNS4, TONSL, TOP2A, TOPBP1, TOX2, TP53I13, TP63, TPBG, TPST1, TPX2, TRAM2, TREM1, TREM2, TRIO, TRIP13, TROAP, TRPM2, TRPV3, TSPAN10, TSPAN15, TTC7B, TTK, TTYH3, TUBB3, TWIST1, TYMP, TYMS, TYROBP, UAP1L1, UBE2C, UBE2L6, UBE2S, UBE2T, UCHL1, UCN2, UHRF1, ULBP2, USB1, USP18, VAV2, VCAN, VEGFA, VEGFC, VOPP1, VRK1, WARS1, WDHD1, WDR53, WDR54, WDR72, WIPF1, WNT2, WNT7A, WNT7B, XAF1, XPR1, XRCC3, XYLT2, YDJC, YEATS2, ZBP1, ZFP64, ZIC2, ZNF114, ZNF281, ZNF707, ZP3, ZWINT

Column: 18_2025_6039_MOESM2_ESM.xlsx-Supplementary_Table_S2C_T_stage-Gene
Genes (116): ACY3, ADAM8, ADGRE2, ADH1B, AMDHD1, ATG16L2, BCDIN3D, BIRC3, BMPER, C12orf42, CCL19, CCL8, CCNE1, CCNL2, CCNY, CEACAM18, CELF2, CFI, CGNL1, CHRNA10, CLEC12B, CLEC3B, COL9A2, CPNE7, CSMD3, CUL2, CX3CR1, CYP3A4, CYP3A7, CYP4V2, DMD, DUSP4, EBI3, EBPL, EFNA3, ETV7, F5, FAAP24, FGD2, FUT7, GADD45G, GAGE13, GDF10, GIPC1, GPR37, GRAMD1B, GYS2, IFITM5, IL32, INSL4, IPO4, KIFC2, KLRK1, KRT79, LACTB2, LAIR2, LGALS9, LIN37, LMO4, MCF2, MEP1A, MEPE, MILR1, MPHOSPH6, MRGPRX2, MS4A12, MYB, NACC2, NAGK, NCOA3, NFIX, NLRP3, NR2E1, OBP2A, OLAH, OR2B11, OR4C6, OSBP2, P2RY12, P2RY13, PABPN1, PDE2A, PECR, PHOSPHO1, PKNOX1, PLCZ1, PRSS21, QRFPR, RAD51B, RASSF2, REC8, RGS2, RHOBTB2, RIC3, RPP21, SFRP1, SH2D2A, SLC35A1, SMOC1, SORCS1, SOX10, SPOCD1, STOML1, TCEANC, TLR10, TMEM169, TRA2A, TRIM21, USP17L10, VCY, VCY1B, VMP1, WFDC8, ZNF33A, ZNF37A, ZNF547

Column: 18_2025_6039_MOESM2_ESM.xlsx-Supplementary_Table_S2C_N_stage-Gene
Genes (283): ABHD10, ABL2, ADGRB2, ADORA2A, AKR1A1, ALDOB, ALX4, ANKRD30A, AP4B1, APOBEC3F, APOBEC3G, APOO, AQP9, ARL14EPL, ARL3, ARRDC2, ASF1B, B9D2, BIRC5, BRD8, BRME1, BTN2A2, BTNL9, C4orf46, C5orf34, C9orf50, CBLN1, CBX7, CCDC191, CCDC28B, CCL20, CCL25, CDC25C, CDK2, CDKN2C, CENPA, CENPH, CENPK, CENPM, CENPS, CENPW, CEP70, CERS3, CFAP44, CHAF1B, CHCHD6, CHPT1, CHTOP, CNOT8, COMT, CORT, COX14, COX6A1, COX7B, CSTPP1, CXCL8, CYP27A1, CYP4B1, DBP, DCLRE1B, DCP2, DEFB124, DENND3, DGCR6L, DRC8, DTYMK, DUT, ECHDC2, EDARADD, EIF4E1B, EME1, EPHA7, EXOSC5, FAAP24, FAM3B, FANCD2, FCAR, FGF17, FMO3, FMR1, FNBP1L, FPR2, GADD45G, GAGE12C, GAGE2A, GCSAM, GDPD1, GFOD1, GHRL, GNG8, GNRH1, GOLT1A, GPC3, GPR84, GRAMD2B, GRIN2C, GTPBP8, HDIP1, HENMT1, HIGD2A, HLTF, HMGB2, HMGN1, HMGN2, HMSD, HMX1, HOXC6, HPF1, ICAM2, IFFO2, IFT25, IKBKE, IL2RG, ING4, IQCC, IRX6, ISCU, ITGB3BP, IZUMO1R, JAK3, KGD4, KIF20A, KIF2C, KLKB1, KREMEN2, KRT14, KRT19, KRT36, KRT6A, LAMTOR5, LARGE1, LGALS9, LIG1, LIPE, LMNB1, LMO4, LRRC36, LTB4R, MAS1, MCM2, MCM5, MICOS10, MMP8, MNS1, MXD3, MYCN, MYO3A, N4BP3, NABP2, NASP, NDEL1, NDUFA2, NDUFA6, NDUFB4, NDUFS3, NDUFS4, NEK2, NEURL3, NPM2, NRIP3, NSG1, NSL1, NXNL2, OGG1, OSM, OXNAD1, P2RX4, PABIR3, PAQR8, PCDH10, PCNA, PDE6B, PET100, PIH1D1, PIK3R3, PKDCC, PLEKHA6, PNKP, POLD1, PPP1R3F, PROK2, PSRC1, PTGIR, PTMA, PTOV1, PTP4A2, PTTG1, PTTG2, RAD18, RAD51B, RAD54L, RBBP4, RBBP7, REELD1, RELB, RFC2, RFC5, RHBDL3, RHEBL1, RIBC2, RMI2, RMND5B, RNF5, RPA2, RPA3, RTKN2, RTP3, S100PBP, SAP30, SCPEP1, SEC22A, SGO1, SLC14A1, SLC17A3, SLC25A35, SLC45A1, SLC6A16, SLCO4C1, SLFN11, SLFN13, SMARCC1, SMC1B, SMG9, SOX30, SPACA6, SPAG5, SPICE1, SSX2IP, ST6GAL2, STMN1, SUV39H1, SYT2, TATDN2, TBC1D17, TCEANC, TEAD2, TFPT, TGIF2, THAP7, TJP3, TK1, TLX3, TMED1, TMEM191C, TMEM205, TMEM72, TMPRSS2, TNFRSF14, TNFRSF4, TNIP1, TRAIP, TRIM73, TRIM74, TROAP, TSC22D3, TSPYL2, TTC34, TUBA8, TYK2, U2AF1L4, UBE2M, UBE2QL1, UBE2T, UBTD2, UBXN11, UGT2A1, UGT2A2, UPB1, USP4, UXT, XRCC1, YBX2, ZBED8, ZFHX4, ZFR2, ZNF132, ZNF141, ZNF230, ZNF444, ZNF541, ZNF576, ZNF684, ZNF691

Column: 18_2025_6039_MOESM2_ESM.xlsx-Supplementary_Table_S2C_M_stage-Gene
Genes (230): ABCC2, ABHD1, ACTL7B, ADAD1, ADAMTS16, ADAMTS19, AHNAK, AK6, AKR1B15, AKR1C4, ALLC, ALPI, AMBN, ANKRD30B, ANO3, ARPC3, ASPNAT, ATP5MJ, ATP5MK, ATP6V1G3, BHLHE23, BOLA3, C1QTNF3, CA12, CA4, CA8, CABYR, CADPS, CARTPT, CDC6, CGB3, CGB5, CGREF1, CLDN20, CNDP1, CNTNAP4, COA6, COX6C, COX8A, CPLX2, CRH, CRIPTO, DBX1, DDHD2, DDX53, DEFA5, DEFA6, DEFB108B, DGUOK, DIRAS3, DKK4, DNAJC5G, DNM2, DPEP2NB, DPY30, DUSP12, ERC1, ERH, FAABTP, FAM177A1, FAM9B, FGF19, FGF20, FGF4, FGF8, FHIP1A, FKBP3, FOXA2, FRA10AC1, GAGE12H, GAGE13, GAR1, GCKR, GDPD4, GGCT, GGH, GRM6, GRM8, GRPR, GSTM4, HAVCR1, HCN1, HDC, HHIPL1, HINT1, HOXB5, HOXB6, HOXB8, HOXB9, HPD, IFITM5, IKBKG, JAKMIP3, KCNJ9, KLK4, KRT28, KRT39, KRTAP1-3, KRTAP10-3, KRTAP10-8, KRTAP13-2, KRTAP19-8, KRTAP21-2, KRTAP6-1, LACTB2, LALBA, LCE5A, LCN12, LCN15, LSM1, LSM5, LTO1, LY6G6F-LY6G6D, LY6L, LYPD8, LYZL2, MAGOH, MANSC4, ME1, METTL5, MITD1, MOS, MPP4, MRPL33, MRPS18C, MS4A12, MSX1, MT4, MYH7B, NAT2, NDUFA12, NDUFAF2, NDUFB3, NELL1, NKD1, NKX2-8, NMUR2, NOTUM, NOXO1, NUBPL, OLFM3, ONECUT1, OPCML, OPN4, OR10Z1, OR1N1, OR4D2, OTOP1, OTOR, OTOS, PABPN1, PAH, PCDHA3, PDCD5, PGC, PLPP5, PLPPR1, PNLIP, PRAC1, PRSS1, PSMA6, PSPH, PTH, PUM1, QRFPR, RAB13, RARS2, RFPL1, RIIAD1, RPH3A, RPL26, RPL26L1, RPL36AL, RPS27A, RPS27L, S100A3, SF3B6, SFTPA1, SFTPA2, SFTPB, SFTPC, SHISAL2B, SLC22A11, SLC22A2, SLC30A3, SLC35A1, SLIRP, SMIM10, SNRPD1, SNRPE, SNRPF, SNRPG, SP5, SPTA1, SRP14, SSBP1, SSX2, SSX2B, TAS2R1, TBC1D3D, TBCA, TEKT4, TEX29, THBS3, THUMPD2, TM2D2, TMEFF2, TMEM158, TOMM7, TP53TG3B, TPRKB, TRH, TRIM48, TSPYL6, TTPA, UGT1A3, UGT3A2, USP17L10, VCY, VCY1B, VDAC3, VEPH1, VPS29, XAGE2, XAGE5, ZAR1L, ZCCHC12, ZIC3, ZMAT2, ZNF705D

Column: 18_2025_6039_MOESM4_ESM.xlsx-Supplementary_Table_S4C-Unnamed_10; 18_2025_6039_MOESM4_ESM.xlsx-Supplementary_Table_S4C-Unnamed_12
Genes (10): ALOX15, ARNT2, CCL20, DSC2, DSCAML1, FAT3, HOXC6, KREMEN2, OLFM1, SYT10
